Source: Rummagene, which extracts columns of genes from supplementary tables. Genes are given as human symbols even where the study used another organism, and not in the table's order.

Genes (13): RPS18, RPS21, RPS16, RPS20, RPS5, RPS13, RPS15, RPS23, RPS25, RPS17, RPS24, PSMD1, RPS19
Column: molecules-27-05789.nxml--Sample_No
Caption: of all batches of samples was determined at a constant concentration of 100 µg/mL (**Table 1**)  The inhibition rates of 71 batches of LJF samplesS1S2S3S4S5S6S7S8S9S10S11S12S13S14S15S16S17S18S19S20S21S22S23S24S25

Paper: PMC9502701
